Paper: PMC7970841
Source: Rummagene, which extracts columns of genes from supplementary tables. Genes are given as human symbols even where the study used another organism, and not in the table's order.

Column: 41598_2021_84373_MOESM1_ESM.docx-0-Cardiac_arrhythmias
Caption: and cardiomyopathies, and in additional candidate genes overexpressed in Purkinje fibres (see Supplementary Table **S1**)  Supplementary Information
Genes (50): ABCC9 AKAP9 ANK2 CACNA1C CACNA2D1 CACNB2 CALM1 CALM2 CALM3 CASQ2 CAV3 DPP6 FGF12 GJA5 GPD1L HCN4 KCNA5 KCND2 KCND3 KCNE1 KCNE2 KCNE3 KCNE5 KCNH2 KCNJ2 KCNJ5 KCNJ8 KCNN3 KCNQ1 MYL4 NPPA NUP155 PITX2 PKP2 RANGRF RRAD RYR2 SCN10A SCN1B SCN2B SCN3B SCN4B SCN5A SLMAP SNTA1 TECRL TNNI3K TRDN TRPM4 ZFHX3

Column: 41598_2021_84373_MOESM1_ESM.docx-0-Cardiomyopathies
Caption: and cardiomyopathies, and in additional candidate genes overexpressed in Purkinje fibres (see Supplementary Table **S1**)  Supplementary Information
Genes (59): ACTC1 ACTN2 ANKRD1 BAG3 CALR3 CDH2 CRYAB CSRP3 CTNNA3 DES DMD DNAJC19 DSC2 DSG2 DSP EMD EYA4 FHL1 FHL2 FKTN FLNC FOXD4 GLA JPH2 JUP LAMP2 LDB3 LMNA MYBPC3 MYH6 MYH7 MYL2 MYL3 MYLK2 MYOZ2 MYPN NEXN PKP2 PLN PRKAG2 PSEN1 PSEN2 PTPN11 RBM20 SDHA SGCD SYNE1 SYNE2 TCAP TMEM43 TMPO TNNC1 TNNI3 TNNT2 TP63 TPM1 TTN TTR VCL

Column: 41598_2021_84373_MOESM1_ESM.docx-0-Highly_expressed_in_Purkinje_fibers
Caption: and cardiomyopathies, and in additional candidate genes overexpressed in Purkinje fibres (see Supplementary Table **S1**)  Supplementary Information
Genes (38): ATP1A1 ATP2B1 ATP2B4 BMP2 CACNA1D CACNA1H CACNA1I CACNA2D2 CPNE5 ETV1 GJA1 HCN1 HCN3 HCN4 ID2 IGFBP5 IRX3 ITPR1 ITPR3 KCNA3 KCNA4 KCNA6 KCNC4 KCND1 KCND3 KCNE2 KCNE4 KCNJ3 KCNK1 KCNK3 KCNK5 NKX2-5 NTM PCP4 RGS6 RYR3 SCN2A SCN9A
